Source: Rummagene, which extracts columns of genes from supplementary tables. Genes are given as human symbols even where the study used another organism, and not in the table's order.

Genes (5): COL3A1, COL1A2, COL4A2, COL1A1, COL4A1
Column: mmc1.pdf-2-Unnamed_0
Caption: Supporting information

Paper: PMC9761383
